Paper: PMC7131892 (part 28 of 222)
Gene lists read by software from the paper's tables and supplementary files (Rummagene). Names were converted to human gene symbols, whatever the organism studied; row order is not kept.

Column: NIHMS1554664-supplement-Sup_DataSet_5.xlsx-GO_MDD-Unnamed_111
Caption: top of the list by performing an incremental enrichment analysis (Methods, see Supplementary Data 4–**5**)  Supplementary Data 5 Gene ontologies of brain disorder risk genes based on cMAGMA
Genes (39): ACAD10, ADA, ATOH1, ATP5MC3, CALM2, CAT, CKS2, CLDN4, CLDN8, CSNK1E, CYP7A1, DHFR, DNAH2, FGF21, FTO, HSPB1, HTATIP2, KCNJ3, KLHL32, LIMD1, LYST, MAML3, METTL2B, NAB2, NUDT1, PARVB, PCDHA12, PDE2A, PFKM, PGK2, PIK3R1, PKNOX2, RYK, SKAP1, TBCA, TRPM8, TWIST1, TXNDC5, VRK1

Column: NIHMS1554664-supplement-Sup_DataSet_5.xlsx-GO_MDD-Unnamed_112
Caption: top of the list by performing an incremental enrichment analysis (Methods, see Supplementary Data 4–**5**)  Supplementary Data 5 Gene ontologies of brain disorder risk genes based on cMAGMA
Genes (39): AGO2, AGPAT5, ALDH2, AMACR, CACNB2, CCDC85C, CDK12, DYNLT2, EEF1A2, ELANE, ERBB2, GJA1, HAUS5, HTT, IGFBP1, INSR, KCNMB1, KLF1, LSM5, MED20, MEGF11, MYBPC1, NFKBIZ, NUDT1, NUDT7, P2RX3, PATL2, PCDHGA12, PCSK9, PRNP, RPS27A, RPUSD4, RWDD3, SCN1A, STAT5B, TAF13, TAFA4, TENT2, ZFP91

Column: NIHMS1554664-supplement-Sup_DataSet_5.xlsx-GO_MDD-Unnamed_113
Caption: top of the list by performing an incremental enrichment analysis (Methods, see Supplementary Data 4–**5**)  Supplementary Data 5 Gene ontologies of brain disorder risk genes based on cMAGMA
Genes (38): AKT1, APP, BLVRA, CDC25B, CDK3, CHRNB3, CLDN9, DAG1, DNAH14, DNAJB12, EIF6, FASN, GPX1, GRIK3, H4C16, JAK3, KDF1, KLHL31, LDLRAP1, LSM5, MRPL51, MTERF3, MYH15, MYO1A, NEUROG3, PCDHGB6, PLCG1, PNRC1, PRKCA, RBKS, RCOR2, RYR2, SCN8A, SIAH1, TMEM109, TRUB1, UQCRQ, VPS54

Column: NIHMS1554664-supplement-Sup_DataSet_5.xlsx-GO_MDD-Unnamed_114
Caption: top of the list by performing an incremental enrichment analysis (Methods, see Supplementary Data 4–**5**)  Supplementary Data 5 Gene ontologies of brain disorder risk genes based on cMAGMA
Genes (37): ANK2, ASIC3, BLVRA, C1QTNF5, C9orf72, CACNG8, CARM1, CNBP, CNNM4, DENND2A, EIF4EBP3, FBXL22, GAA, HCN1, HTR3B, INS, KIF18B, MED1, MTRF1L, MYO1H, MYO5B, NCOA6, NEUROD6, PCDHGA5, PINX1, PPP2R2B, PRKAG2, PTGIS, RPUSD2, SERPINH1, SFN, SLC16A1, SLC5A5, SLC67A1, SOST, TRIB3, TRIM33

Column: NIHMS1554664-supplement-Sup_DataSet_5.xlsx-GO_MDD-Unnamed_115
Caption: top of the list by performing an incremental enrichment analysis (Methods, see Supplementary Data 4–**5**)  Supplementary Data 5 Gene ontologies of brain disorder risk genes based on cMAGMA
Genes (35): ALOX15B, ANGPT4, ANKRD1, BCL10, C8orf88, CD1D, CHMP7, CKAP5, CLDN25, CRCP, EFNB2, ELOVL6, GCK, GRIK4, HK1, HYOU1, INA, KCNK5, KIF24, MCU, MYH6, NUP98, PCDHGA7, PELI1, PGAM1, PIK3R2, PRDM16, PRKAG2, RBCK1, SHH, SLC26A5, TMEM150C, TPM4, TRMT61A, WNT1

Column: NIHMS1554664-supplement-Sup_DataSet_5.xlsx-GO_MDD-Unnamed_116
Caption: top of the list by performing an incremental enrichment analysis (Methods, see Supplementary Data 4–**5**)  Supplementary Data 5 Gene ontologies of brain disorder risk genes based on cMAGMA
Genes (33): AMBP, BCL2L11, BPGM, CDH5, CLDN23, CORO6, CYP7B1, DCANP1, FBXL22, GCK, GHRL, GPER1, GSK3A, IL1B, ITGA10, JAKMIP2, LAMTOR1, MAPRE1, MAPT, MPZ, MRPL18, NOCT, NOLC1, PAK1, PARP11, PCDHGA6, PINK1, PPID, RORC, RYR2, TMC2, TRAF2, UNCX

Column: NIHMS1554664-supplement-Sup_DataSet_5.xlsx-GO_MDD-Unnamed_117
Caption: top of the list by performing an incremental enrichment analysis (Methods, see Supplementary Data 4–**5**)  Supplementary Data 5 Gene ontologies of brain disorder risk genes based on cMAGMA
Genes (33): ADIPOQ, ALDH5A1, AMBP, C3, CACNA1D, CDK5, CDK5R1, CDK5RAP1, CPEB3, CXXC1, DCP1B, DHCR7, DIS3L, DUSP10, DYRK2, EEF2, FOXA2, FUT9, GTF2H5, HSPD1, IL6R, JPH2, MARCHF5, NOS1AP, NUP107, PCDHGA8, PIK3CG, RARG, SCN2B, SHTN1, TIFAB, TOMM40L, VPS51

Column: NIHMS1554664-supplement-Sup_DataSet_5.xlsx-GO_MDD-Unnamed_118
Caption: top of the list by performing an incremental enrichment analysis (Methods, see Supplementary Data 4–**5**)  Supplementary Data 5 Gene ontologies of brain disorder risk genes based on cMAGMA
Genes (32): ALDOA, ANTXR1, ARV1, ASXL2, ATP6V0A4, BBS1, CACNB2, CLDN5, CPEB3, DYNC2H1, E2F1, EIF4E, FBXL12, GAPDH, HK2, ID1, ITGA9, JPH2, KCNB1, MRPL2, MTPAP, NKX2-2, PCDHGA10, PPP1CA, PTH1R, SETD2, SLITRK5, SMN2, TATDN2, UBC, URM1, WWP2

Column: NIHMS1554664-supplement-Sup_DataSet_5.xlsx-GO_MDD-Unnamed_119
Caption: top of the list by performing an incremental enrichment analysis (Methods, see Supplementary Data 4–**5**)  Supplementary Data 5 Gene ontologies of brain disorder risk genes based on cMAGMA
Genes (32): ANAPC13, ANKRD50, BRMS1, CACNA1C, CAV2, CD300LG, CREB3L1, DYNC1H1, DZIP3, ERBIN, FES, GABRB3, GDF3, GIP, GPM6A, HARS2, LEP, MTPAP, MYBPHL, MYO7B, NLRX1, OSBPL11, OSMR, PCDHGA11, POFUT3, POP5, RPL28, RRAS, SACK1D, THRA, TSC1, UPF2

Column: NIHMS1554664-supplement-Sup_DataSet_5.xlsx-GO_MDD-Unnamed_120
Caption: top of the list by performing an incremental enrichment analysis (Methods, see Supplementary Data 4–**5**)  Supplementary Data 5 Gene ontologies of brain disorder risk genes based on cMAGMA
Genes (32): ANK3, APOF, AQP5, AVPR1A, CACNA2D4, CAV1, CDC16, DDIT3, DNAJC3, EXTL1, GABRB2, HSPA9, MAFF, MRPL1, MYZAP, NETO1, PCDHGB2, PLAC8, PPP1R3B, RHOJ, RPL19, RPL28, SKA2, SLC25A44, SMARCA4, SSTR5, TENT4A, TIAL1, TLN2, TOPORS, VPS26B, ZYG11A

Column: NIHMS1554664-supplement-Sup_DataSet_5.xlsx-GO_MDD-Unnamed_121
Caption: top of the list by performing an incremental enrichment analysis (Methods, see Supplementary Data 4–**5**)  Supplementary Data 5 Gene ontologies of brain disorder risk genes based on cMAGMA
Genes (31): ARHGEF7, BSND, BTBD18, CACNA1C, CACNG2, CASC3, CEP57L1, CLN8, CORO1B, DDA1, DNAH10, DPCD, EGFR, FAM89B, FUT1, GRB10, KASH5, KLF2, LMNB1, LRP5, METTL15, MRPS27, NCK1, PCDHGB4, RPL19, SFRP2, TICAM1, TWF1, UHMK1, VTI1A, ZFP36L1

Column: NIHMS1554664-supplement-Sup_DataSet_5.xlsx-GO_MDD-Unnamed_122
Caption: top of the list by performing an incremental enrichment analysis (Methods, see Supplementary Data 4–**5**)  Supplementary Data 5 Gene ontologies of brain disorder risk genes based on cMAGMA
Genes (31): ADIRF, AGXT2, APOBR, BAG3, CASC3, CFL1, CHRNB3, DCTN1, DMAP1, EIF2AK4, EPG5, GK5, GRM5, HARS1, KCNA6, KDR, KLHDC7B, KPNB1, NDEL1, NEUROD1, NOD1, PAN3, PCDHGB7, PDE4B, PDE4D, PDPN, PPP1R15B, PTCH1, RGCC, RNF103, SPATA18

Column: NIHMS1554664-supplement-Sup_DataSet_5.xlsx-GO_MDD-Unnamed_123
Caption: top of the list by performing an incremental enrichment analysis (Methods, see Supplementary Data 4–**5**)  Supplementary Data 5 Gene ontologies of brain disorder risk genes based on cMAGMA
Genes (30): ADM2, ADRB2, AMFR, ANKZF1, BMERB1, CRHR2, EXOSC1, FOXE3, FUT2, GALK1, HAUS3, HOMER1, KCNJ1, KPNB1, MBNL1, NR3C1, NUP155, PARD6A, PCDHGB1, PER1, PRKN, RIPK3, SP1, SYNE3, TCF7L2, TMEM87B, UBE4B, VANGL2, VLDLR, VSNL1

Column: NIHMS1554664-supplement-Sup_DataSet_5.xlsx-GO_MDD-Unnamed_124
Caption: top of the list by performing an incremental enrichment analysis (Methods, see Supplementary Data 4–**5**)  Supplementary Data 5 Gene ontologies of brain disorder risk genes based on cMAGMA
Genes (30): AGBL4, AXIN1, BNIP1, CYP2R1, DDX4, DDX5, DHTKD1, DLL4, FAT4, FOXA1, GALK1, GHRHR, HES7, KCNE4, KCNK9, KIF4B, MYO1D, NTRK2, PCCB, PCDHGA3, PGM5, QARS1, RAB6B, SLC25A46, SLC2A2, TGFA, TLCD3B, TRAPPC9, UBE2D2, UBE2J2

Column: NIHMS1554664-supplement-Sup_DataSet_5.xlsx-GO_MDD-Unnamed_125
Caption: top of the list by performing an incremental enrichment analysis (Methods, see Supplementary Data 4–**5**)  Supplementary Data 5 Gene ontologies of brain disorder risk genes based on cMAGMA
Genes (30): ACSL6, AJAP1, CDK5R1, CLDN1, DDX5, EZH2, FOXJ1, GRIA4, HAUS5, HMGA2, JAKMIP1, KATNA1, KPNA1, LMNA, MFSD2A, MRPL3, NKX6-1, NOTCH1, NPM1, OBSCN, PAK4, PCDHA3, POP7, PRKAG1, RPL34, RXRA, SCN9A, TRAF7, TRIP4, VPS37A

Column: NIHMS1554664-supplement-Sup_DataSet_5.xlsx-GO_MDD-Unnamed_126
Caption: top of the list by performing an incremental enrichment analysis (Methods, see Supplementary Data 4–**5**)  Supplementary Data 5 Gene ontologies of brain disorder risk genes based on cMAGMA
Genes (29): AADAT, ARID5B, ATP1A1, BCHE, CARHSP1, CATSPER3, CEP120, CEP152, CHP1, CHRNA5, CLP1, DCAF15, DGUOK, DNMT1, FLII, HTR3B, INSIG1, MAFG, PCDHGA9, PDLIM3, PPARA, RARRES2, RPL34, SETD3, SLC9B2, SNF8, SYVN1, TRAF3, VDAC2

Column: NIHMS1554664-supplement-Sup_DataSet_5.xlsx-GO_MDD-Unnamed_127
Caption: top of the list by performing an incremental enrichment analysis (Methods, see Supplementary Data 4–**5**)  Supplementary Data 5 Gene ontologies of brain disorder risk genes based on cMAGMA
Genes (29): AADAT, ADORA1, AHR, ARL4C, ATF5, CARTPT, CES1, DNAJB4, ENTPD5, FAF1, FOXO1, GRIK4, HNRNPU, IGSF22, IKBKB, KCNJ16, MOAP1, NDUFS7, NFATC1, NLGN1, NR0B2, PCDHGB3, PPARGC1A, RTN4, SERPINB13, TRAPPC10, TRIM21, TRMT112, TTN

Column: NIHMS1554664-supplement-Sup_DataSet_5.xlsx-GO_MDD-Unnamed_128
Caption: top of the list by performing an incremental enrichment analysis (Methods, see Supplementary Data 4–**5**)  Supplementary Data 5 Gene ontologies of brain disorder risk genes based on cMAGMA
Genes (29): ACADL, ARL13B, ASZ1, BTBD3, CLDN19, CTNNA3, ENO4, EXTL2, FBXO32, GCK, GYS1, HES5, JAKMIP3, MCOLN2, MRPL19, NABP1, NLGN2, NOCT, PCDHGA4, PPARGC1A, PURA, RAMP2, SLC30A8, SPATA19, SREBF2, TM7SF2, TRIM21, VPS28, ZPR1

Column: NIHMS1554664-supplement-Sup_DataSet_5.xlsx-GO_MDD-Unnamed_129
Caption: top of the list by performing an incremental enrichment analysis (Methods, see Supplementary Data 4–**5**)  Supplementary Data 5 Gene ontologies of brain disorder risk genes based on cMAGMA
Genes (29): ATF3, CACNA2D1, CCDC3, CHRNB1, CYB5A, DCAF8, DISP3, DLL1, DYNLL2, FANCL, FMNL1, FUT4, GPER1, HSPA8, KANK1, KLHL40, MOV10, MRPL19, NCOR2, PPARG, RELB, SAXO2, SLC9B2, SQSTM1, TAOK2, TOPAZ1, ZEB2, ZNF304, ZPR1

Column: NIHMS1554664-supplement-Sup_DataSet_5.xlsx-GO_MDD-Unnamed_130
Caption: top of the list by performing an incremental enrichment analysis (Methods, see Supplementary Data 4–**5**)  Supplementary Data 5 Gene ontologies of brain disorder risk genes based on cMAGMA
Genes (28): ANKZF1, DCPS, FBXO44, FSCN2, GK2, GLS, HPGD, HSPA8, ITGB1, KCNC2, LARP1, LRRK2, MFF, PIEZO2, PIH1D1, PLPP6, PPARG, RAPGEF1, ROBO1, S1PR3, SAV1, SLC26A5, STX5, TCF4, TDRD12, TIMP4, TRIM5, UNC50

Column: NIHMS1554664-supplement-Sup_DataSet_5.xlsx-GO_MDD-Unnamed_131
Caption: top of the list by performing an incremental enrichment analysis (Methods, see Supplementary Data 4–**5**)  Supplementary Data 5 Gene ontologies of brain disorder risk genes based on cMAGMA
Genes (28): ADRA2A, ANXA4, BTBD2, C2orf42, CACNA1D, CCNE1, CNOT8, CPEB3, CPT1C, DCPS, DDX6, DPY30, EMX2, ESPN, GM2A, GRIA1, HSPE1, KIF5B, KRAS, LCAT, MYO18A, SERPINF1, SLC4A2, STT3B, STXBP4, TRIM16, TRMT10C, ZFP36L2

Column: NIHMS1554664-supplement-Sup_DataSet_5.xlsx-GO_MDD-Unnamed_132
Caption: top of the list by performing an incremental enrichment analysis (Methods, see Supplementary Data 4–**5**)  Supplementary Data 5 Gene ontologies of brain disorder risk genes based on cMAGMA
Genes (28): ANGPTL3, AQP3, CDH2, CEBPA, CREBRF, DDX6, DLG2, GRIK1, HNRNPU, HTT, MED10, MEN1, MFN1, MIDN, MRPL37, MYO6, NEURL1, NME2, OGDHL, PRKD2, RHOBTB3, RPS13, SHTN1, SLC24A2, SNAPC5, SUMO1, TDRD9, TRIM63

Column: NIHMS1554664-supplement-Sup_DataSet_5.xlsx-GO_MDD-Unnamed_133
Caption: top of the list by performing an incremental enrichment analysis (Methods, see Supplementary Data 4–**5**)  Supplementary Data 5 Gene ontologies of brain disorder risk genes based on cMAGMA
Genes (27): ACTC1, BCL2L1, CACYBP, CHI3L1, CHMP4C, CNOT2, DALRD3, HTT, IRAK2, IRS1, KCNMA1, KIF5B, MED6, NCOA6, NR3C2, NR4A2, PARK7, RBPMS, RPE, RPS13, RPS19, RPS6KB1, S1PR2, SLC25A33, TMEM201, TSHR, VCP

Column: NIHMS1554664-supplement-Sup_DataSet_5.xlsx-GO_MDD-Unnamed_134
Caption: top of the list by performing an incremental enrichment analysis (Methods, see Supplementary Data 4–**5**)  Supplementary Data 5 Gene ontologies of brain disorder risk genes based on cMAGMA
Genes (26): ALK, BHLHE40, CALM3, CDC37, CNOT2, DYNC1I1, GAPDH, GRID2, HSP90B1, IPO13, KCNC2, KCNK7, KCNS2, LDB1, LMTK2, MECR, MYBPC1, NAGA, NLGN2, NXNL1, RECQL5, RPP25, STARD13, STMN3, VHL, WNT3A

Column: NIHMS1554664-supplement-Sup_DataSet_5.xlsx-GO_MDD-Unnamed_135
Caption: top of the list by performing an incremental enrichment analysis (Methods, see Supplementary Data 4–**5**)  Supplementary Data 5 Gene ontologies of brain disorder risk genes based on cMAGMA
Genes (26): APOBEC1, ATP5PB, BCL2, BTG1, CACNA1D, CENPF, EXOSC4, FBH1, GAPDH, GPAA1, GRIA4, IGF2BP1, KCNH6, MICALL2, MYO18A, MYO1A, MYRIP, NEU4, PRKDC, S100A1, SACK1E, SLC6A4, TMEM129, TUT4, WIF1, ZDHHC16

Column: NIHMS1554664-supplement-Sup_DataSet_5.xlsx-GO_MDD-Unnamed_136
Caption: top of the list by performing an incremental enrichment analysis (Methods, see Supplementary Data 4–**5**)  Supplementary Data 5 Gene ontologies of brain disorder risk genes based on cMAGMA
Genes (25): ADPRS, AICDA, APOBEC1, ATF6, CACNA2D3, CDK5R2, CLOCK, DDB2, DHCR7, EXD1, GALT, GDF6, GRM1, HSPB3, ICOSLG, MYL3, MYO1C, MYO6, NOD2, PIK3R2, PPP1R9B, SLC26A9, SPINK5, SYT9, WASHC5

Column: NIHMS1554664-supplement-Sup_DataSet_5.xlsx-GO_MDD-Unnamed_137
Caption: top of the list by performing an incremental enrichment analysis (Methods, see Supplementary Data 4–**5**)  Supplementary Data 5 Gene ontologies of brain disorder risk genes based on cMAGMA
Genes (25): AICDA, CHTOP, COL1A1, CXCL8, FNDC5, HAVCR2, ID4, IRAG2, KCNJ6, KCNS3, LPO, MAG, MTX1, NPAS4, OPA1, PHC2, PLA2R1, PRKRA, RBM24, ROCK2, RPEL1, SQSTM1, SVIL, UBAP1, WARS2

Column: NIHMS1554664-supplement-Sup_DataSet_5.xlsx-GO_MDD-Unnamed_138
Caption: top of the list by performing an incremental enrichment analysis (Methods, see Supplementary Data 4–**5**)  Supplementary Data 5 Gene ontologies of brain disorder risk genes based on cMAGMA
Genes (25): ABCA1, APLNR, AQP2, ATOH1, CATSPER1, CCND2, CD36, CD8A, EIF6, FBXO21, GSK3A, HDAC5, HSPB2, KCNJ15, KIF5B, MRPS15, MYO5A, POLR2A, PRC1, RBM24, RPS12, SH2B2, SQSTM1, SYNC, TOMM20

Column: NIHMS1554664-supplement-Sup_DataSet_5.xlsx-GO_MDD-Unnamed_139
Caption: top of the list by performing an incremental enrichment analysis (Methods, see Supplementary Data 4–**5**)  Supplementary Data 5 Gene ontologies of brain disorder risk genes based on cMAGMA
Genes (25): ACADM, AMY2A, BEST1, CNP, COL4A2, EML6, GNG12, GPR27, GTF3C3, HBS1L, HSPA4, KCNB1, MAP3K7, MYO1C, NAPEPLD, NEXN, OS9, PRKAR1A, PSMC2, PTN, PTPRN2, RPS12, TDRKH, UCP2, VCP

Column: NIHMS1554664-supplement-Sup_DataSet_5.xlsx-GO_MDD-Unnamed_140
Caption: top of the list by performing an incremental enrichment analysis (Methods, see Supplementary Data 4–**5**)  Supplementary Data 5 Gene ontologies of brain disorder risk genes based on cMAGMA
Genes (25): AGT, ARF6, BAIAP2, CAV2, CTNNB1, DAB1, EIF2AK3, ETS1, GLE1, GNRHR, GRIA1, HBS1L, HMGCL, INS, KIF4B, LARP4, LMO7, MYL4, PKD1L1, QKI, TOMM5, TRH, XIRP2, YBEY, ZNF385A

Column: NIHMS1554664-supplement-Sup_DataSet_5.xlsx-GO_MDD-Unnamed_141
Caption: top of the list by performing an incremental enrichment analysis (Methods, see Supplementary Data 4–**5**)  Supplementary Data 5 Gene ontologies of brain disorder risk genes based on cMAGMA
Genes (24): ANKRD23, ANXA1, BNIP3, CAV1, CNTNAP2, DCAF7, EGLN1, ENTR1, GPR61, HSPA6, KCNE2, LAMTOR3, LRP5, MAP4K2, MGAM, MYO15B, NSUN4, NUP43, PDE10A, PRKAA2, PRKCE, QKI, RPS17, TPM2

Column: NIHMS1554664-supplement-Sup_DataSet_5.xlsx-GO_MDD-Unnamed_142
Caption: top of the list by performing an incremental enrichment analysis (Methods, see Supplementary Data 4–**5**)  Supplementary Data 5 Gene ontologies of brain disorder risk genes based on cMAGMA
Genes (23): BNIP3, C2CD2L, CEMIP2, CHRNB2, DARS2, DNPH1, ENY2, FRZB, HENMT1, HSPB1, HSPB7, IL6, KCNJ4, LRP8, NFKB1, PDE10A, RCSD1, RIMS2, RNF144B, SYNE3, TMOD4, UTP11, VPS39

Column: NIHMS1554664-supplement-Sup_DataSet_5.xlsx-GO_MDD-Unnamed_143
Caption: top of the list by performing an incremental enrichment analysis (Methods, see Supplementary Data 4–**5**)  Supplementary Data 5 Gene ontologies of brain disorder risk genes based on cMAGMA
Genes (23): ADAM9, ADCY5, ADGRB3, ANO10, BMP10, BOK, CD3G, CDK5R1, DCUN1D5, DNPH1, EPC1, FASTKD2, GAB1, GRIN1, IL10, INHBB, MYO5B, NUDT12, RHEB, TDRD5, TYW2, VPS16, YIF1A

Column: NIHMS1554664-supplement-Sup_DataSet_5.xlsx-GO_MDD-Unnamed_144
Caption: top of the list by performing an incremental enrichment analysis (Methods, see Supplementary Data 4–**5**)  Supplementary Data 5 Gene ontologies of brain disorder risk genes based on cMAGMA
Genes (22): BRSK2, CREB1, DAB2IP, DDIT3, FBXO11, GRIN1, GRIN2C, HEY2, IL6R, INTS5, LMOD3, MTX3, MYBPHL, NRXN1, NUDT12, PDE8B, PRKAG2, RAPGEF2, TMPO, UBXN6, UMOD, ZC3H12A

Column: NIHMS1554664-supplement-Sup_DataSet_5.xlsx-GO_MDD-Unnamed_145
Caption: top of the list by performing an incremental enrichment analysis (Methods, see Supplementary Data 4–**5**)  Supplementary Data 5 Gene ontologies of brain disorder risk genes based on cMAGMA
Genes (23): ADRA1A, AGT, ARPC4, BCDIN3D, BTBD16, CNOT6, CTDSP2, ERBB4, FOXO3, IGFN1, KCNE1, KLF3, LEP, LRRC38, LSM6, P2RY1, PDE8B, PTH1R, RILP, SENP2, TBL2, TLR4, ULK1

Column: NIHMS1554664-supplement-Sup_DataSet_5.xlsx-GO_MDD-Unnamed_146
Caption: top of the list by performing an incremental enrichment analysis (Methods, see Supplementary Data 4–**5**)  Supplementary Data 5 Gene ontologies of brain disorder risk genes based on cMAGMA
Genes (23): ACOT2, ANXA11, ARPC1A, BARD1, CNOT6, DNM1, EGLN1, FRMPD2, GSX2, HNRNPK, ITGA5, LIN28B, LMOD1, MIEF2, NIPBL, PDE4D, PPARGC1A, PTPN2, RIPK1, SCNN1D, SLC26A11, UCP2, VPS37C

Column: NIHMS1554664-supplement-Sup_DataSet_5.xlsx-GO_MDD-Unnamed_147
Caption: top of the list by performing an incremental enrichment analysis (Methods, see Supplementary Data 4–**5**)  Supplementary Data 5 Gene ontologies of brain disorder risk genes based on cMAGMA
Genes (23): ARRB1, BOK, CACNB4, CBX3, CDH2, CMYA5, CNMD, CUL4A, DLST, ERAP1, EXT1, KCNG2, KCNT2, MYH4, NCS1, NSG1, P2RX3, PDE4D, PLD6, PPP2CA, PSMC3, RRP7A, SHANK2

Column: NIHMS1554664-supplement-Sup_DataSet_5.xlsx-GO_MDD-Unnamed_148
Caption: top of the list by performing an incremental enrichment analysis (Methods, see Supplementary Data 4–**5**)  Supplementary Data 5 Gene ontologies of brain disorder risk genes based on cMAGMA
Genes (22): ALDH6A1, CSF1R, DCAF5, ERN1, FOLR1, GPER1, HOXA7, KCNJ9, KCNK4, LRP5, MAP2K5, MYOZ3, OGG1, PATL1, PPP2CA, PTPN11, SLC26A5, SPRY2, SYNE4, TBC1D10B, TESK1, YRDC

Column: NIHMS1554664-supplement-Sup_DataSet_5.xlsx-GO_MDD-Unnamed_149
Caption: top of the list by performing an incremental enrichment analysis (Methods, see Supplementary Data 4–**5**)  Supplementary Data 5 Gene ontologies of brain disorder risk genes based on cMAGMA
Genes (22): CALR, CFL2, DET1, G3BP2, GPNMB, GRID1, IL23R, KPNA1, LRRC52, MTHFD1L, NR4A1, NRXN1, NSG2, NUDT16, OGG1, P2RY6, PLCB1, SH3GL2, STING1, TCIRG1, TTC8, TUBA1A

Column: NIHMS1554664-supplement-Sup_DataSet_5.xlsx-GO_MDD-Unnamed_150
Caption: top of the list by performing an incremental enrichment analysis (Methods, see Supplementary Data 4–**5**)  Supplementary Data 5 Gene ontologies of brain disorder risk genes based on cMAGMA
Genes (22): ABAT, ANAPC11, ANKRD2, AQP4, BHLHA15, CSE1L, DVL1, EXOSC6, IL6, KCNJ3, KPNA1, MRPS14, PEX11A, PIGR, POLR2G, PPP3CA, SLC8A1, SNN, TIMELESS, TSKU, UBB, XRN1

Column: NIHMS1554664-supplement-Sup_DataSet_5.xlsx-GO_MDD-Unnamed_151
Caption: top of the list by performing an incremental enrichment analysis (Methods, see Supplementary Data 4–**5**)  Supplementary Data 5 Gene ontologies of brain disorder risk genes based on cMAGMA
Genes (22): APOBEC1, ATXN2L, BMP8A, BRI3BP, BTBD18, CBX8, CTNNA3, DAG1, EIF3A, GABRB1, GATA4, GRIK3, NUP153, PFKFB4, RB1, SCN3B, SLC8A1, SMAD3, TP53AIP1, WASHC2C, XRN1, YOD1

Column: NIHMS1554664-supplement-Sup_DataSet_5.xlsx-GO_MDD-Unnamed_152
Caption: top of the list by performing an incremental enrichment analysis (Methods, see Supplementary Data 4–**5**)  Supplementary Data 5 Gene ontologies of brain disorder risk genes based on cMAGMA
Genes (22): ADRA2C, BSCL2, C2CD5, CBX4, CREB3L2, FBXO22, GRIK2, GRIN2A, IL10, MTARC1, MTERF2, NUP85, PCBP1, PFKFB4, RPL24, RPS28, SCN5A, SLC19A1, SNX33, SUFU, TGFBR2, TSSK4

Column: NIHMS1554664-supplement-Sup_DataSet_5.xlsx-GO_MDD-Unnamed_153
Caption: top of the list by performing an incremental enrichment analysis (Methods, see Supplementary Data 4–**5**)  Supplementary Data 5 Gene ontologies of brain disorder risk genes based on cMAGMA
Genes (22): ALDH1A3, ATF5, C1QTNF12, CALHM4, ESR2, FBXO15, GLRX3, GPAT2, KLF4, LIAS, LSM3, MARS2, NCBP2, OPRM1, PCID2, RPL24, SCN5A, SLCO4C1, SNX31, SRPRA, TPM4, TRAT1

Column: NIHMS1554664-supplement-Sup_DataSet_5.xlsx-GO_MDD-Unnamed_154
Caption: top of the list by performing an incremental enrichment analysis (Methods, see Supplementary Data 4–**5**)  Supplementary Data 5 Gene ontologies of brain disorder risk genes based on cMAGMA
Genes (22): ABHD6, ADRB2, ARHGAP1, CD34, CDK5RAP3, CTNNB1, DCAF6, DRD1, EFNA5, EIF4G1, GLP1R, HCN1, HSF1, KCNH8, MCRIP2, MTERF4, NCBP2, NIBAN2, NLRC5, POLG2, PPP1CC, ZBTB1

Column: NIHMS1554664-supplement-Sup_DataSet_5.xlsx-GO_MDD-Unnamed_155
Caption: top of the list by performing an incremental enrichment analysis (Methods, see Supplementary Data 4–**5**)  Supplementary Data 5 Gene ontologies of brain disorder risk genes based on cMAGMA
Genes (22): C1QBP, COP1, DAB2IP, DCP2, EIF4G1, GPLD1, GTF2H5, KCNK12, KCNK5, KCTD6, MRPS2, MYOCD, PDE1A, PDE2A, PLA2G6, PLXNB1, PRKN, ROBO2, SLC29A2, TBC1D10C, WNT10B, YEATS4

Column: NIHMS1554664-supplement-Sup_DataSet_5.xlsx-GO_MDD-Unnamed_156
Caption: top of the list by performing an incremental enrichment analysis (Methods, see Supplementary Data 4–**5**)  Supplementary Data 5 Gene ontologies of brain disorder risk genes based on cMAGMA
Genes (20): ARRB2, CCND3, DTL, ENPP2, HDAC5, ITGA2, LRRK2, MRM2, MYL1, MYO1D, PDE1A, PRKN, PTPN1, RAB6A, RBM4, RNF6, RPS15, RTN4RL1, TMC1, ZFPM2

Column: NIHMS1554664-supplement-Sup_DataSet_5.xlsx-GO_MDD-Unnamed_157
Caption: top of the list by performing an incremental enrichment analysis (Methods, see Supplementary Data 4–**5**)  Supplementary Data 5 Gene ontologies of brain disorder risk genes based on cMAGMA
Genes (21): ACADL, ACADS, ADGRV1, CARD14, CAVIN4, DUSP3, ERO1A, FABP4, FGFBP1, GHR, GIMAP5, GNAZ, IRS2, LSM1, MUC20, NF2, RPS15, SPOPL, TPCN1, TRPV6, UBE2O

Column: NIHMS1554664-supplement-Sup_DataSet_5.xlsx-GO_MDD-Unnamed_158
Caption: top of the list by performing an incremental enrichment analysis (Methods, see Supplementary Data 4–**5**)  Supplementary Data 5 Gene ontologies of brain disorder risk genes based on cMAGMA
Genes (20): CHMP6, GABRG2, GET3, GK2, KCNJ10, KCNJ11, LMOD2, P2RX2, PRKAG3, PRKAR1A, RAC2, RTN4RL2, STXBP5, SULF1, TMEM63C, TNFRSF11A, TSFM, UBR3, VSTM2A, ZC3H12D

Column: NIHMS1554664-supplement-Sup_DataSet_5.xlsx-GO_MDD-Unnamed_159
Caption: top of the list by performing an incremental enrichment analysis (Methods, see Supplementary Data 4–**5**)  Supplementary Data 5 Gene ontologies of brain disorder risk genes based on cMAGMA
Genes (20): ATG3, CACNB2, DPP4, ERBB4, EXD1, FICD, FZD9, KRT19, KYNU, LRG1, MAP2K5, MAP2K6, PDE4D, SARDH, SIK1, SLIT1, SLITRK5, TOMM7, VPS37D, XPO7

Column: NIHMS1554664-supplement-Sup_DataSet_5.xlsx-GO_MDD-Unnamed_160
Caption: top of the list by performing an incremental enrichment analysis (Methods, see Supplementary Data 4–**5**)  Supplementary Data 5 Gene ontologies of brain disorder risk genes based on cMAGMA
Genes (21): APP, ASXL1, ATP6V0E1, CACNA1E, CHMP2A, CHPF, CNR2, DCAF1, DZIP3, KCNC2, NFE2L2, PHETA2, RPL22, SAMD4B, SECISBP2, SLC9A4, SYNPO, THBS1, TOMM20L, TSHR, ZPR1

Column: NIHMS1554664-supplement-Sup_DataSet_5.xlsx-GO_MDD-Unnamed_161
Caption: top of the list by performing an incremental enrichment analysis (Methods, see Supplementary Data 4–**5**)  Supplementary Data 5 Gene ontologies of brain disorder risk genes based on cMAGMA
Genes (21): ACSL5, ATP5F1E, BET1L, CCND1, CLIP1, CPEB4, DLK2, EDC3, EMILIN1, H2AX, KCNMB2, KLHL8, MYOZ2, NLRP12, PIM3, RACK1, RET, RPL22, SCN3B, SCRIB, SMG7

Column: NIHMS1554664-supplement-Sup_DataSet_5.xlsx-GO_MDD-Unnamed_162
Caption: top of the list by performing an incremental enrichment analysis (Methods, see Supplementary Data 4–**5**)  Supplementary Data 5 Gene ontologies of brain disorder risk genes based on cMAGMA
Genes (21): ANXA3, CACNA1E, CARM1, CBL, CLDN7, CUL5, DCTN1, FAM3D, GABRB3, LRRC8C, LRRK2, MARCHF5, MARCHF6, MCEE, NT5C1A, SMG7, SNX18, SYNE1, SYNPO2, TDRD6, XRN1

Column: NIHMS1554664-supplement-Sup_DataSet_5.xlsx-GO_MDD-Unnamed_163
Caption: top of the list by performing an incremental enrichment analysis (Methods, see Supplementary Data 4–**5**)  Supplementary Data 5 Gene ontologies of brain disorder risk genes based on cMAGMA
Genes (20): ACVRL1, ANXA2, ARL2, DAG1, GCH1, HTR3A, ID4, KAT2B, KMO, MTOR, NT5C1A, PAX5, PEX14, PITPNM1, PLA2G4B, SCRIB, SIRT5, SKP2, TDRKH, WWP2

Column: NIHMS1554664-supplement-Sup_DataSet_5.xlsx-GO_MDD-Unnamed_164
Caption: top of the list by performing an incremental enrichment analysis (Methods, see Supplementary Data 4–**5**)  Supplementary Data 5 Gene ontologies of brain disorder risk genes based on cMAGMA
Genes (21): BCL10, CACNG2, CADM1, CEBPB, CELA1, CNGA1, DDX28, DENND5A, DOC2B, FAT4, GOT2, JUP, KLHL3, KMO, NUP210, OPA1, PPP1R8, PRKAR2A, SCNN1G, SULT1A3, TRPV4

Column: NIHMS1554664-supplement-Sup_DataSet_5.xlsx-GO_MDD-Unnamed_165
Caption: top of the list by performing an incremental enrichment analysis (Methods, see Supplementary Data 4–**5**)  Supplementary Data 5 Gene ontologies of brain disorder risk genes based on cMAGMA
Genes (19): CACNG2, CD3D, CPT1B, FOXM1, GNAI2, MEX3B, MRPS7, NF1, NOC3L, PPP1R8, RAN, RNF217, RPS25, RYR2, TACSTD2, TCAP, TRARG1, WARS1, XCL1

Column: NIHMS1554664-supplement-Sup_DataSet_5.xlsx-GO_MDD-Unnamed_166
Caption: top of the list by performing an incremental enrichment analysis (Methods, see Supplementary Data 4–**5**)  Supplementary Data 5 Gene ontologies of brain disorder risk genes based on cMAGMA
Genes (19): ABRA, ALKBH7, ASB15, ATP6V1A, CDKN1B, CMKLR1, EIF4ENIF1, GDA, HES5, HJV, LOXHD1, LTC4S, NOS1AP, PML, RAB11B, RAP1GAP2, RPS25, S100A8, SLC51B

Column: NIHMS1554664-supplement-Sup_DataSet_5.xlsx-GO_MDD-Unnamed_167
Caption: top of the list by performing an incremental enrichment analysis (Methods, see Supplementary Data 4–**5**)  Supplementary Data 5 Gene ontologies of brain disorder risk genes based on cMAGMA
Genes (19): ANKRD17, ASB10, CISH, CLDN4, CLPP, GDA, HSF1, KY, LEP, LRP1B, MLLT11, MYOCD, PRKN, PTPN6, QTRT1, RPS27A, SET, STIM1, SZT2

Column: NIHMS1554664-supplement-Sup_DataSet_5.xlsx-GO_MDD-Unnamed_168
Caption: top of the list by performing an incremental enrichment analysis (Methods, see Supplementary Data 4–**5**)  Supplementary Data 5 Gene ontologies of brain disorder risk genes based on cMAGMA
Genes (19): AJAP1, CACNB3, EIF5A, FANCD2, FBXO25, GATA6, GCG, HGS, MRPS26, NPNT, POU3F3, PRKAB1, RPL15, RTL10, SET, SH3PXD2B, SLIRP, SOCS1, SYNJ2BP

Column: NIHMS1554664-supplement-Sup_DataSet_5.xlsx-GO_MDD-Unnamed_169
Caption: top of the list by performing an incremental enrichment analysis (Methods, see Supplementary Data 4–**5**)  Supplementary Data 5 Gene ontologies of brain disorder risk genes based on cMAGMA
Genes (19): ALDH6A1, ANKFY1, CCDC85C, CPT1C, CTBP2, DES, ERBB2, FBXO10, GM2A, GRB14, GRIN2B, GUCY2D, KCNJ4, MTDH, PRDX5, SASH1, SLIRP, VDAC1, ZFP36L1

Column: NIHMS1554664-supplement-Sup_DataSet_5.xlsx-GO_MDD-Unnamed_170
Caption: top of the list by performing an incremental enrichment analysis (Methods, see Supplementary Data 4–**5**)  Supplementary Data 5 Gene ontologies of brain disorder risk genes based on cMAGMA
Genes (18): ADRB2, ALDH6A1, AP2A1, ARL4C, C10orf71, CDKN2A, DDIT3, ESRRB, FBXO5, FIS1, KCNG4, KLHL35, KLK3, MAPT, NXT1, PLXNA4, STAT1, TRAP1

Column: NIHMS1554664-supplement-Sup_DataSet_5.xlsx-GO_MDD-Unnamed_171
Caption: top of the list by performing an incremental enrichment analysis (Methods, see Supplementary Data 4–**5**)  Supplementary Data 5 Gene ontologies of brain disorder risk genes based on cMAGMA
Genes (17): C5AR1, CCDC85B, EPHA2, ESRRB, EXOSC8, IGFBP5, KCNAB1, KLHL1, LRRK2, NANOS3, NPR1, PLEC, STK38, TCF7L2, TOMM6, TRMT5, XPO4

Column: NIHMS1554664-supplement-Sup_DataSet_5.xlsx-GO_MDD-Unnamed_172
Caption: top of the list by performing an incremental enrichment analysis (Methods, see Supplementary Data 4–**5**)  Supplementary Data 5 Gene ontologies of brain disorder risk genes based on cMAGMA
Genes (17): ALOX5AP, BNIP3, CCND3, CHRNA5, DCUN1D2, ECHS1, ENPP1, ETF1, EXOSC8, IGSF22, KCNK9, MVB12B, NANOS2, PHB2, PPRC1, PROK1, SOS1
